Paper: PMC5816523
Source: Rummagene, which extracts columns of genes from supplementary tables. Genes are given as human symbols even where the study used another organism, and not in the table's order.

Column: 12864_2018_4529_MOESM1_ESM.docx-1-Gene_name
Caption: Twenty-four half-sib Holstein heifers (8–**1**)  Table S1. Ingredient and chemical composition of experimental diets. 1 OM, organic matter; CP, crude protein; EE, ether extract; NDF, neutral detergent fiber; NFC, nonfiberous carbohydrate; ME, metabolizable energy. 2 Pre-experimental diet. 3 Contained 18.50% Ca; 6.00% P; 4.2% Mg; 1.4% K; 2.6% S; 7.5% Na; 12.0% Cl; 30 mg/kg of Se; 0.25% Zn; 0.25% Fe; 0.25% Mn; 1100 mg/kg Cu; 15 mg/kg I; 265,000 IU/kg vitamin A; 110,200 IU/kg vitamin D; and 2300 IU/kg vitamin E. 4 NFC = 100 − (NDF + CP + ether extract + ash). 5 Estimated as ME = total digestible nutrients × 0.04409 × 0.82, according to NRC (2001). Table S2. PCR primers for qRT-PCR validation of five randomly selected genes. Table S3. Nutrient intake of Holstein dairy heifers fed diets containing differing forage levels. Table S5. Gene Ontology analysis of total differentially expressed genes. Table S6. Differentially expressed genes clustered in Short Time-series Expression Miner (STEM) profiles 17, 19, and 4. (DOCX 71 kb)
Genes (6): GAPDH DHCR7 GOT1 LSS HSPB1 ATF4

Column: 12864_2018_4529_MOESM1_ESM.docx-4-Gene_symbol
Genes (212): CLDN4 FKBP5 IGDCC4 GMEB2 HSPB1 MIEF2 NUGGC CCDC17 PIM1 ELK1 MTMR9 RASIP1 GIPC1 TRPM8 KLHL17 MT1E AMDHD1 PLS1 RGS16 SULT1E1 THAP4 CDK9 KANK2 AGMO MRPL23 CDK2AP2 EXTL1 PYCR1 RFLNA MBOAT2 ABAT COL26A1 HAPLN3 CCS BCL6 ZFYVE21 PCSK1N JCAD A1BG RAB20 FOXA2 SLC16A5 EIF2B2 SLC9A1 CAPN11 ZBTB16 TNIP2 CUX2 MZT2B FIBIN SLC19A1 STEAP4 MT1A XPNPEP2 SHE MT2A GADD45G TIMM17A FDPS BCAS1 ZMAT5 TRIB3 RAB3D RDH11 CISH MAP1LC3A ITFG2 SPATA20 GPRC5C C5AR1 CRELD2 ABHD4 TYW3 SELENOM DMAP1 FERMT1 IDI1 KLHL21 GMPPA WASF3 NOM1 TMEM14A DUSP10 EML6 B3GALT5 IL27RA KLHL25 SYT4 KCNT2 TMEM127 FETUB SELENOK ZXDC HSPB8 CDAN1 ARHGEF37 HMGCS1 CSAD FGF21 LSS DNASE2B KMO B3GNT2 MANF BAIAP2 ZNF70 SLC16A12 LSM10 WEE1 CKAP4 AXIN2 TMEM218 PHGDH CACFD1 GSDMB GAS1 CCDC134 WFS1 UGDH CYP2U1 TRIM7 HMGCR FNDC3B TLE2 GADD45B ATF4 SLX9 SLC25A47 FXN CDKN1A ACOT8 SESN3 SYVN1 ADORA3 OPLAH KIFC3 SQLE SRXN1 ATF5 ACSS2 SWAP70 FAM43A RNF43 CYP11A1 TMEM201 PRRC1 ASPHD2 CYP26A1 ALKBH5 SELP RTN2 HAMP FAM193A BORCS8 UGT2A3 CARD19 CXCL3 CARS1 CCL24 TEAD3 GLS2 MVD LOXL4 PLD4 RAB26 BICDL1 MSMO1 ZNF484 DNAJB11 PM20D2 EFNA4 NRTN MRPS26 SLC18B1 DHCR7 PPP1R12C SH3BP4 DERL3 NUAK1 GSTM1 CLDN15 NAV3 CLEC14A NEIL2 BLVRB MICAL2 NUDT14 GSTM2 CBLC SDF2L1 CCDC124 DNAJC12 OAT FKBP11 SMARCA1 ASMTL RARB MOGAT1 GPR37 TMEM258 WIF1 PSPH SCN1B OSGIN1 NT5DC1 ALDH1L2 BANP FABP1 TKT MVK AIF1L DPY19L3

Column: 12864_2018_4529_MOESM2_ESM.xlsx-S20_VS_S40-Gene_Symbol
Caption: A total of 10,005 unigenes were detected in the bovine liver. In addition, 53**2**  Table S4. Differentially expressed genes among treatments. (XLSX 76 KB)
Genes (73): FICD SEL1L3 ISG15 ACSS2 SLC51B MPLKIP PPARGC1A NR0B2 CSAD DUSP6 FXN HES1 GPNMB KIF21A ARSA MX2 GADD45G SPC24 CYP11A1 ECEL1 CXCL3 SSC4D FRG1 DAB1 VNN2 TMEM176B HOPX ORAI2 CDK9 MBOAT2 KALRN MT2A ANXA13 HMGCS1 C7orf57 DDO SULT1E1 SCN1B LTF HAMP IHH MID1IP1 KLF10 DIRAS3 S100A2 CPQ HERC6 TMEM176A CUX2 TGM2 IFI6 XPNPEP2 RABGGTB ACE2 PYROXD2 SFRP2 S100A8 SPRY4 GSTA3 PLD4 PTCD3 PSPH RPS3A IL20RA FASN LGALS3 CSF3R CYP7A1 CCDC80 P2RX7 ECSCR ACACA MT1E

Column: 12864_2018_4529_MOESM2_ESM.xlsx-S20_VS_S60-Gene_Symbol
Caption: A total of 10,005 unigenes were detected in the bovine liver. In addition, 53**2**  Table S4. Differentially expressed genes among treatments. (XLSX 76 KB)
Genes (194): OSGIN1 IRX3 NT5C SULT1E1 CUX2 PLD4 SLC25A15 KCNJ2 PIGZ SELP IDI1 FICD KLHL17 FKBP11 TRIM7 HES1 CDK9 GSTT4 ZNF70 SDF2L1 MOGAT1 ZBTB10 PCSK1N TAGLN CSAD DUSP10 MIEF2 AGMO SPATA20 RGS5 MBOAT2 ROBO2 BICDL1 TKT TMEM258 ASMTL CLCN2 CCDC124 CDKN1A NUDT14 FKBP9 ERO1B KLF10 DPY19L3 AK4 THRSP DAB1 AIF1L SLC7A2 WFS1 IL27RA LMOD1 COL26A1 TLE2 NRTN BCAS1 FDPS HMGCS1 WFDC2 HAMP SDS SUSD3 LOXL4 SHE SEL1L3 SLC18B1 SLC9A1 GADD45G NR0B2 ADORA3 CLEC4F NOM1 PSPH SPP2 LTF FADS2 CCN1 ABHD4 SELENOM WASF3 SLC1A2 MT1E NR5A2 BAIAP2 FAM193A ALDH1L2 MXD4 CXCL10 MID1IP1 CDAN1 HOPX CKAP4 MVK ATF5 DDAH2 ORAI2 FETUB BORCS8 MT2A POLR2L LSS CYP11A1 MAPK11 THAP4 ZMAT5 PTGER3 CXCL3 RNF43 MSMO1 NUDT8 RAB26 TNIP2 GALK1 PTCD3 CCDC17 GOT1 JCAD RDH11 HAPLN3 ITFG2 SLX9 CYP26A1 IL20RA GLS2 SLC16A5 MVD OPLAH EXTL1 HAL MZT2B CD8A B3GNT3 MRPS26 NEIL2 SQLE CLEC14A FASN FOXA2 KIF21A ITIH3 ANXA13 MAGEF1 ECM1 EML6 TGM2 HMGCR PIGR CPXM2 GPX3 SEC14L3 CCL24 CHI3L2 OAT UAP1L1 CCS GPNMB TMEM107 TEAD3 ELK1 LPIN1 PYCR1 MRPL23 SWAP70 IFI6 INMT ZNF281 FBLN2 CAPN11 FABP1 KANSL2 AXIN2 ACSS2 CDK2AP2 FRG1 KMO NUAK1 GDF1 HEYL IGFBP2 DYRK3 RABGGTB PPARGC1A GSDMB CISH GSTA4 CREM ZBTB16 XPNPEP2 DHCR7 RAB20 MX2 ACOT8 EFNA4 GIPC1

Column: 12864_2018_4529_MOESM2_ESM.xlsx-S20_VS_S80-Gene_Symbol
Caption: A total of 10,005 unigenes were detected in the bovine liver. In addition, 53**2**  Table S4. Differentially expressed genes among treatments. (XLSX 76 KB)
Genes (231): CCDC134 RTN2 ABCG8 PHLDA1 ACE2 CUX2 UGDH GADD45B XBP1 FERMT1 NYNRIN HES1 B3GALT5 GMPPA SLC35B1 SMARCA1 GASK1B MANF C5AR1 SELENOK ABHD4 LPIN1 DERL3 ROS1 PPARGC1A BANP KANK2 ZNF70 SLC16A12 DMAP1 BICDL1 SLC19A1 RAB20 CBLC ELK1 CCDC86 MT1E CYP2U1 NUGGC KMO DAB1 CLSTN3 LGR5 INHBA SWAP70 GPRC5C EIF2B2 PPP1R12C HSPB1 DUSP10 AGMO TMEM201 RCN2 LSM10 RAB40C ZXDC CYP11A1 WWC1 TMEM14A SEC16B ARHGEF37 GADD45G CLEC7A CARD19 SLC18B1 KIFC3 MT1A PTCD3 SPC24 MT2A FETUB NUAK1 OSGIN1 AHNAK SOD3 FAM43A ACSS2 RASIP1 TGM2 PIM1 TSKU ZBTB16 SLC25A25 MYC GLS2 FBLN2 SFRP2 ATP2A2 WASF3 ADORA3 B3GNT2 TMEM218 IL20RA RGS16 FIBIN CDKN1A CYP26A1 CLDN15 GSTM1 DNAJB11 HMGCS1 DNAJC12 EML6 HYOU1 TPD52L1 EXTL1 TMEM98 TMEM127 BCAS1 FKBP9 MICAL2 TYW3 XPNPEP2 BCL6 CXCL3 KCNT2 MIEF2 SRXN1 RGSL1 RABGGTB L2HGDH ROBO2 UGT2A3 KLF10 WFS1 ZFYVE21 DNASE2B CHI3L2 INHBE CRELD2 AMDHD1 PSPH CSAD ALKBH5 TKT CACFD1 TRIM7 ABAT RFLNA GSTA3 STS SDF2L1 CDK9 RAB3D DNAJB9 RPS3A UAP1 ADH4 PRRC1 STEAP4 WIF1 GPR37 HAMP SOAT2 SULT1E1 SESN3 NT5DC1 FKBP5 CLDN4 MTMR9 PHGDH SH3BP4 FNDC3B HPS4 SLC25A33 ALDH1L2 NR0B2 MOGAT1 ITFG2 CSF3R C11orf86 KLHL25 HSPB8 HSPH1 MAP1LC3A CCL24 LBP GSTM2 ATF5 GSDMB TIMM17A DPY19L3 IGFBP2 OAT SYVN1 A1BG WEE1 AXIN2 TRPM8 TRIM2 NOSTRIN NAV3 CARS1 PLD4 PPP1R3C FICD RARB ZNF484 GAS1 TNFRSF8 SEL1L3 MCOLN2 SPATA20 PYCR1 SHE COL8A1 MID1IP1 EGR1 BLVRB ASNS IGDCC4 SLC25A47 CKAP4 CYP7A1 KLHL21 CDK2AP2 RBP5 SLC16A5 GMEB2 TRIB3 PM20D2 SQLE UBE2J1 ASPHD2 SYT4 APBA3 ATF4 CCDC42 LOXL4 SLC6A12 FOXA2

Column: 12864_2018_4529_MOESM2_ESM.xlsx-S40_VS_S60-Gene_Symbol
Caption: A total of 10,005 unigenes were detected in the bovine liver. In addition, 53**2**  Table S4. Differentially expressed genes among treatments. (XLSX 76 KB)
Genes (93): GADD45G HLX ADI1 CD274 KIF21A CUX2 CR2 RNF138 CPXM2 ZDHHC13 THBS1 CXCL10 CPQ WFDC2 ADORA3 KANSL2 RARRES1 ISG15 IL20RA CREM BDH2 ZMAT5 ZNF70 HSPH1 CYP11A1 DES CSRNP1 LMOD1 S100A8 TMEM53 HERC6 OBSL1 C7orf57 EML6 CCDC80 ALDH1L2 PYROXD2 COQ10B CHI3L2 IGFBP2 ARSA SPATA20 SFRP2 AXIN2 GSTA3 TAGLN OSGIN1 RABGGTB ASNS E2F6 EGR1 ASB13 NUDT8 CPXM1 CITED2 ASMTL SDS TMEM107 GSTT4 GPX3 INHBA FOXA2 RPS3A CXCL3 TRIM7 SUSD3 FKBP9 BAD KLHL8 HEYL H1-3 S100A12 OAT IFI44 ZNF569 KPTN SLC16A5 FADS2 SDF2L1 ACTA2 PLAC8 ROBO2 ARID3A CCL24 RHOBTB1 CRYAB LPIN1 PIGR FBLN2 CCN1 ITPK1 IHH SLC25A47

Column: 12864_2018_4529_MOESM2_ESM.xlsx-S40_VS_S80-Gene_Symbol
Caption: A total of 10,005 unigenes were detected in the bovine liver. In addition, 53**2**  Table S4. Differentially expressed genes among treatments. (XLSX 76 KB)
Genes (138): FUOM MANF PYROXD2 TRIM7 FRG1 MICAL2 ATF5 UBE2S SLC25A33 ADH4 C7orf57 GPAT3 PIM1 PSPH H1-3 AHNAK LOXL4 CLDN4 DNASE2B SPRY4 TSKU LAMB3 RSAD2 WFS1 NOD1 MAP1LC3A CCDC134 CARS1 CDK2AP2 NSUN3 SSC4D ASPHD2 IFI6 DYNC2LI1 INHBA SPATA20 MIGA2 CHI3L2 FKBP9 EML6 SRXN1 CRELD2 MYC NOSTRIN SDF2L1 TPD52L1 CCDC86 SLC51B LGR5 SLC17A9 GSTT2 GPNMB PPP1R37 CXCL3 COL8A1 ANGPTL8 HSPB8 CLEC7A KIF21A FBLN2 BANP ABCG8 VEZT PLS1 GSTT1 DERL3 GRB7 RFLNA PYCR1 A1BG RBP5 EGR1 MX2 PIK3C2G CCDC80 PCDH7 SLC16A5 WASF3 ASNS C11orf86 OAT CES3 HYKK SLC25A25 CDK8 ALDH1L2 DERL1 AK4 ROBO1 TGM2 SOAT2 FGF21 MLIP KCNQ1 TMEM176B NUGGC MTMR9 SWAP70 KMO ZNF70 PIGZ OSGIN1 PKDCC STS HYOU1 GADD45G CYP26A1 SYT4 SULT1E1 SIRT6 INHBE GSDMB REXO4 IGFBP2 SLC25A47 ZBTB16 ZFPL1 SNCAIP PM20D2 TIMM17A SESN3 IRF2BPL CD209 KLHL21 SYVN1 ROS1 NACC2 MCOLN2 KLHL25 GMPPA TMEM176A FOXA2 CTIF ECEL1 CDKN1A RAB20 RGS16 RGSL1

Column: 12864_2018_4529_MOESM2_ESM.xlsx-S60_VS_S80-Gene_Symbol
Caption: A total of 10,005 unigenes were detected in the bovine liver. In addition, 53**2**  Table S4. Differentially expressed genes among treatments. (XLSX 76 KB)
Genes (117): LMOD1 APBA3 IFI6 ROS1 WHRN HDC TMEM107 RFLNA GRAMD4 ABCG8 CCDC42 ABCG5 KANSL2 SOD3 FRG1 CLSTN3 ACE2 MTMR9 SSC4D SLCO4A1 SESN3 AK8 WFDC2 TGM2 LGR5 RPS3A CPQ POLR2L L2HGDH SLC25A33 FADS2 GALK1 GPNMB CPXM2 THRSP GASK1B ARHGEF9 MANF DAPK2 FBLN2 JUNB STARD13 PCK1 AP1M2 PYCR1 TSKU CRELD2 SFRP2 TPD52L1 MICAL2 DDAH2 AK4 SEC16B HYOU1 PDZK1IP1 SLC6A12 PSPH HSPH1 BACE2 DUSP1 ACSS2 DYNC2LI1 HEYL GSTA3 TBXA2R TNFRSF8 UAP1 IRX3 RABGGTB WWC1 LIPH FASN MAP2 CLEC7A ASNS WFS1 SEC14L3 NT5C INHBA SLC7A5 HSP90AA1 PIGZ MYC SLC38A2 BANP RCN2 GPX3 DNAJB9 S100A12 MCOLN2 CPED1 ZNF569 MYH11 SPC24 FGF21 HSD17B13 SLC51B GSTT4 PTGS1 INHBE MX2 CYP26A1 SLC13A3 ACTA2 CYP11A1 COL8A1 TREML2 RGSL1 STS CCN1 PRSS2 PDGFB TAGLN GPC3 KIF21A FADS1 SULT1E1
